Paper: PMC12375731
Source: Rummagene, which extracts columns of genes from supplementary tables. Genes are given as human symbols even where the study used another organism, and not in the table's order.

Column: 41598_2025_Article_16831.nxml-Table_2-Activated_carbon
Genes (6): ADCY5, ADCY6, ADCY4, ADCY1, ADCY3, ADCY2

Column: 41598_2025_Article_16831.nxml-Table_4-Samples
Genes (9): ADCY7, ADCY2, ADCY6, ADCY8, ADCY5, ADCY9, ADCY4, ADCY1, ADCY3
